Source: Rummagene, which extracts columns of genes from supplementary tables. Genes are given as human symbols even where the study used another organism, and not in the table's order.

Genes (5): DUOX2, DUOXA2, SLC26A4, TPO, TSHR
Column: DataSheet_1.xlsx-Patients_information-Genes
Caption: (5/10) in patients with TD. The clinical characteristics and all variants are shown in **Supplementary Table S1**  Click here for additional data file

Paper: PMC8446595
